Paper: PMC4917896
Gene lists read by software from the paper's tables and supplementary files (Rummagene). Names were converted to human gene symbols, whatever the organism studied; row order is not kept.

Column: main.nxml--Target_gene
Caption: with glyceraldehyde 3-phosphate dehydrogenase (GAPDH) as the reference expression gene using primers described in **Table I**  Sequences of primers used for qRT-PCR analysisGAPDHSOX9TTPHuRKSRPAggrecanAUF-1COL2A1MMP13RUNX2USF1SP1GATA1
Genes (9): COL2A1, GAPDH, GATA1, KHSRP, MMP13, RUNX2, SOX9, SP1, USF1
